Paper: PMC3840702 (part 3 of 6)
Source: Rummagene, which extracts columns of genes from supplementary tables. Genes are given as human symbols even where the study used another organism, and not in the table's order.

Column: path0231-0063-sd14.xls-A_E-Unnamed_1
Caption: Detailed results of pairwise comparisons of differentially expressed gene between subtypes
Genes (2219): A1CF, A2M, AADAT, AASDH, ABAT, ABCA1, ABCB10, ABCC3, ABCE1, ABHD2, ABHD3, ABLIM1, ACACB, ACAT1, ACBD3, ACKR3, ACOX1, ACP1, ACSL3, ACSL4, ACSM3, ACSS1, ACTA2, ACTG2, ACTR2, ACVR2A, ACVRL1, ADA2, ADAM10, ADAM12, ADAM19, ADAM28, ADAM9, ADAMTS1, ADAMTS12, ADAMTS2, ADAMTS9, ADARB1, ADCY3, ADCY7, ADD3, ADGRF5, ADGRG1, ADGRL4, ADH6, ADK, ADM, ADNP, ADTRP, AEBP1, AFF4, AGA, AGMAT, AGO2, AGR2, AGR3, AGT, AHCY, AHCYL2, AHNAK2, AIF1, AIF1L, AIFM1, AIMP1, AKAP1, AKAP12, AKIRIN1, ALCAM, ALDH1A1, ALDH1A3, ALDH3A2, ALDH4A1, ALDOB, ALKBH5, ALOX5AP, AMD1, AMIGO2, AMMECR1, AMOTL1, AMOTL2, ANAPC7, ANG, ANGEL2, ANGPTL2, ANK2, ANKH, ANKLE2, ANKRD10, ANKRD16, ANKRD27, ANKRD9, ANLN, ANO9, ANTXR1, ANTXR2, ANXA1, ANXA13, ANXA4, ANXA5, ANXA6, AOAH, AOC3, AP1AR, AP1S2, APBB1IP, APBB2, APCDD1, API5, APOBEC3B, APOC1, APOD, APOE, APOLD1, APOOL, APP, APPBP2, APPL1, AQP9, ARAP2, ARAP3, ARF4, ARFGAP3, ARFGEF1, ARFGEF2, ARHGAP1, ARHGAP18, ARHGAP26, ARHGAP29, ARHGAP32, ARHGAP44, ARHGAP6, ARHGEF28, ARHGEF7, ARID1A, ARID3A, ARL4C, ARLN, ARMCX3, ARMCX5, ARPP19, ARRDC3, ARSD, ASAP1, ASB9, ASCL2, ASMTL, ASNS, ASPH, ASPHD2, ASPM, ASPN, ASRGL1, ASS1, ASXL1, ATAD2, ATF1, ATL3, ATM, ATP10D, ATP11A, ATP11C, ATP13A3, ATP2A3, ATP2B1, ATP2B4, ATP2C1, ATP5F1C, ATP6V0E1, ATP6V1A, ATP6V1C1, ATP7B, ATP8B1, ATP8B2, ATP9A, ATR, ATRX, AURKA, AUTS2, AVL9, AXIN2, AZGP1, AZIN1, B3GNT7, BACE2, BAG2, BAMBI, BASP1, BAZ1A, BBX, BCAS1, BCAT1, BCL11A, BCL11B, BCL2, BCL2A1, BCL2L1, BCL2L11, BCL2L15, BCL6, BCLAF1, BDH1, BDH2, BEX2, BEX3, BEX4, BHLHE40, BICD1, BID, BIK, BIVM, BLNK, BMP2, BMP2K, BMP7, BMPR2, BNC2, BNIP3L, BOC, BORA, BPNT1, BRCC3, BTG3, BTN3A3, BTNL3, BTNL8, BTNL9, BUB1, BUB1B, C1GALT1, C1QA, C1QB, C1R, C1S, C1orf115, C1orf116, C1orf162, C1orf21, C1orf56, C2orf72, C3, C3AR1, C3orf70, C6orf62, C7, C9orf152, C9orf72, CA12, CA9, CAB39, CAB39L, CACHD1, CACNA1D, CACYBP, CADM1, CALD1, CALHM6, CALM1, CALML4, CALU, CAMK2N1, CAP2, CAPN5, CAPN7, CAPN8, CAPRIN1, CAPZA2, CARD16, CASK, CASP4, CASQ2, CAV1, CAVIN3, CBFA2T2, CBLC, CBX2, CBX3, CBX5, CBX6, CCDC3, CCDC6, CCDC69, CCDC80, CCDC85B, CCDC88A, CCDC92, CCL11, CCL18, CCL2, CCL20, CCL28, CCL8, CCN1, CCN2, CCNB1, CCNB1IP1, CCND1, CCNE2, CCNG2, CCNJ, CCNL1, CCNO, CCR1, CCT2, CD248, CD27, CD40, CD44, CD47, CD53, CD55, CD58, CD74, CD93, CDC14B, CDC16, CDC25B, CDC42, CDC42EP3, CDC42EP5, CDC50A, CDC50B, CDC5L, CDC6, CDCA5, CDCA7, CDH1, CDH11, CDH3, CDHR2, CDK12, CDK6, CDKN1C, CDS1, CDS2, CDT1, CDV3, CDX2, CEACAM1, CEACAM6, CEACAM7, CEBPB, CEBPD, CEL, CEMIP, CENPA, CENPE, CENPW, CEP15, CEP20, CEP41, CEP43, CEP55, CEP57, CEP68, CEP78, CERS6, CES2, CES3, CFAP263, CFAP68, CFD, CFI, CFL2, CFLAR, CGNL1, CGREF1, CHCHD7, CHD7, CHGA, CHI3L1, CHKA, CHLSN, CHMP4B, CHMP4C, CHN2, CHORDC1, CHP2, CHRDL1, CHRM3, CHRNA3, CHST11, CHST15, CHSY1, CIBAR1, CILP, CITED2, CKAP2, CKAP5, CKB, CKS2, CLCA1, CLDN1, CLDN11, CLDN15, CLDN2, CLDND1, CLIC2, CLIC4, CLMN, CLU, CMBL, CMC1, CMTM3, CMTM7, CMTR2, CNKSR3, CNN1, CNN3, CNOT1, CNOT8, CNRIP1, COA1, COBL, COBLL1, COG3, COG6, COL10A1, COL11A1, COL12A1, COL14A1, COL15A1, COL17A1, COL1A1, COL1A2, COL27A1, COL3A1, COL4A1, COL4A2, COL5A1, COL5A2, COL6A2, COL6A3, COL8A1, COL8A2, COL9A3, COLEC12, COMMD10, COP1, COQ2, COXFA4L3, CPAP, CPD, CPE, CPEB4, CPNE3, CPNE8, CPSF6, CPXM2, CREB3L1, CREBRF, CREBZF, CRIP1, CRLS1, CRNKL1, CRTAP, CRYAB, CSE1L, CSGALNACT1, CSGALNACT2, CSNK2A1, CSPP1, CSRP1, CST1, CST3, CSTA, CSTF1, CSTF3, CTHRC1, CTNNB1, CTSB, CTSC, CTSE, CTSH, CTSK, CTSL, CTSO, CTSV, CTTNBP2, CUL4A, CUL4B, CUX1, CXADR, CXCL1, CXCL10, CXCL11, CXCL12, CXCL3, CXCL5, CXCL8, CXCL9, CXCR4, CXXC5, CYB5B, CYBB, CYBRD1, CYP1B1, CYP2S1, CYP3A5, CYP4F2, CYP4F3, CYSTM1, CYTIP, DAB2, DACH1, DARS1, DBN1, DCAF13, DCAF16, DCAF17, DCBLD2, DCHS1, DCN, DCPH1, DCTD, DCUN1D1, DDA1, DDHD2, DDIT4, DDR2, DDX17, DDX21, DDX27, DEDD, DEFA5, DEFA6, DEPP1, DGAT1, DGAT2, DGKQ, DHCR7, DHRS11, DHRS9, DHX30, DIAPH2, DICER1, DIDO1, DIMT1, DIP2C, DIS3, DKC1, DKK3, DLAT, DLC1, DLG3, DLL1, DMAC1, DMBT1, DMD, DMXL2, DNAAF9, DNAJA2, DNAJB1, DNAJB6, DNAJB9, DNAJC15, DNAJC9, DNTTIP1, DOCK11, DOCK4, DOK3, DPEP1, DPH3, DPM1, DPP4, DPT, DPY19L1, DPY19L3, DPYSL2, DPYSL3, DQX1, DR1, DSC2, DSCC1, DSE, DST, DTWD1, DUOX2, DUS4L, DUSP1, DUSP10, DUSP4, DUSP5, DUSP6, DVL3, DYNC2LI1, E2F5, EAF1, EBAG9, EBP, EBPL, ECI2, ECM2, ECT2, EDIL3, EDNRA, EEA1, EEF1AKMT2, EEF1E1, EFCAB14, EFEMP1, EFEMP2, EFNA1, EFNA3, EFNA4, EGLN3, EGR1, EGR2, EIF1AX, EIF2S2, EIF3A, EIF4E2, EIF5, EIF6, ELAPOR1, ELAVL1, ELF1, ELK3, ELN, ELOVL5, ELOVL6, EMILIN2, EML4, EMP1, ENAH, ENC1, ENGASE, ENO1, ENO2, ENOSF1, ENTPD1, EPAS1, EPB41L1, EPB41L2, EPB41L3, EPB41L5, EPDR1, EPM2AIP1, EPRS1, EPSTI1, ERBB3, EREG, ERGIC1, ERI2, ERO1A, ERP27, ERRFI1, ESPN, ETHE1, ETS1, ETS2, ETV4, EXOSC3, EXPH5, EZH2, F2RL1, F2RL2, FA2H, FABP4, FADS1, FAM107B, FAM169A, FAM199X, FAM3D, FAM43A, FANCD2, FANCF, FANCI, FAP, FAR1, FARP1, FASN, FAT1, FBLN1, FBLN5, FBN1, FBP1, FBXL3, FBXO45, FCER1G, FCGR2A, FCGR2B, FCGRT, FDXR, FEM1B, FEN1, FERMT1, FERMT2, FGD4, FGF18, FGFBP1, FGFR1OP2, FGFR3, FGGY, FGL2, FHDC1, FHL1, FIBIN, FIGNL1, FILIP1L, FKBP10, FKBP1A, FKBP5, FLNA, FLNB, FLNC, FMOD, FMR1, FN1, FNBP1, FNBP4, FNDC1, FNDC3A, FNDC3B, FNIP1, FNIP2, FOCAD, FOSB, FOSL2, FOXA1, FOXF1, FOXO1, FOXQ1, FRAS1, FREM1, FRMD4A, FRY, FRYL, FSCN1, FSTL1, FUBP1, FUCA1, FUOM, FUT8, FXYD3, FXYD6, FYB1, FZD1, FZD6, FZD7, G2E3, G3BP1, G3BP2, GABRE, GADD45A, GADD45B, GAL, GALNT3, GALNT5, GALNT7, GAS1, GAS7, GASK1B, GATAD1, GBP1, GBP2, GBP3, GCNT1, GCNT3, GDA, GEM, GFM1, GFPT2, GGCX, GGH, GGT7, GHITM, GIMAP4, GINS1, GIPC2, GJA1, GJB2, GK, GLI3, GLIPR1, GLS, GLT8D2, GLUL, GMCL1, GMDS, GNAS, GNB5, GNE, GNG11, GNG4, GOLGA8A, GOLM1, GOLT1A, GORAB, GPA33, GPALPP1, GPATCH4, GPC4, GPM6B, GPNMB, GPR15LG, GPR160, GPRASP2, GPSM2, GPX7, GPX8, GREM1, GRIN2D, GRM8, GRP, GSAP, GSDMB, GSDME, GSE1, GSKIP, GSR, GSTO2, GSTP1, GTF2IRD1, GTF3A, GUCY1A1, GXYLT2, GYG2, H1-0, H2AC6, H2AJ, H2AX, H2BC21, HACD3, HADH, HAPSTR1, HAS2, HAVCR2, HBB, HBS1L, HCK, HDGFL3, HENMT1, HEPH, HEXIM1, HEYL, HGD, HIBADH, HIC2, HIF1A, HIGD1A, HILPDA, HINT3, HIPK2, HK2, HLA-DMB, HLA-DPA1, HLA-DPB1, HLA-DRA, HLA-F, HLTF, HMGB1, HMGCS1, HMGCS2, HNF4A, HNF4G, HNMT, HNRNPD, HNRNPDL, HNRNPH2, HOMER1, HOOK3, HOPX, HOXA11, HOXA13, HOXB13, HOXB3, HOXB5, HOXB6, HOXC6, HOXD10, HOXD8, HPGD, HPRT1, HS6ST2, HSD11B1, HSD17B11, HSD17B6, HSDL2, HSP90B1, HSPA13, HSPA1A, HSPA2, HSPA4, HSPA6, HSPB6, HSPD1, HSPE1, HSPH1, HTRA1, HYOU1, IAH1, ICAM1, ICE2, ID1, ID3, ID4, IDI1, IDO1, IDS, IER5, IFI16, IFI30, IFI44, IFIT2, IFIT3, IFIT5, IFITM1, IFITM2, IFRD1, IFT74, IFT80, IGF1, IGF1R, IGF2BP2, IGFBP3, IGFBP4, IGFBP5, IGFBP7, IGSF6, IKBIP, IL10RA, IL17RB, IL17RD, IL1B, IL1R1, IL1R2, IL20RA, IL6, IL6R, IL6ST, IL7R, ILDR1, ILF3, IMPA1, IMPA2, INHBA, INO80D, INPP5F, INSIG1, INTS6, IPO11, IPO5, IPO7, IQGAP2, IRAG1, IRAK1, IRAK2, IRF2BP2, IRF6, IRS1, IRS2, ISG15, ISLR, ISM1, ISX, ITCH, ITGA7, ITGAV, ITGB1, ITGB1BP1, ITGB2, ITGB5, ITGBL1, ITM2C, ITPKA, ITPRID2, ITPRIP, ITPRIPL2, JADE3, JAM2, JAM3, JAZF1, JCHAIN, JUN, JUP, KALRN, KANK2, KANSL1L, KATNAL1, KATNBL1, KBTBD2, KCNE3, KCNH2, KCNJ2, KCNK1, KCNK5, KCNMA1, KCNMB1, KCNMB4, KCNQ1, KCNQ4, KCTD12, KCTD15, KCTD6, KDM1B, KDM3B, KDSR, KIAA1217, KIF13B, KIF16B, KIF23, KIF26A, KIF2A, KIF4A, KIF5B, KIN, KIRREL1, KLF10, KLF5, KLF7, KLHDC10, KLHL23, KLHL24, KLHL3, KLHL5, KLHL6, KLK1, KMT2C, KMT2E, KPNA1, KPNA2, KPNA3, KPNA4, KRT17, KRT20, KRT23, L3MBTL1, LACC1, LAMA3, LAMA4, LAMA5, LAMB1, LAMP2, LAPTM4B, LAPTM5, LARP1, LARP4B, LARP6, LARS2, LATS2, LBH, LBR, LCN2, LCP1, LCP2, LDB2, LDHB, LDLRAD3, LEF1, LEFTY1, LGALS1, LGALS4, LGMN, LGR4, LGR5, LILRB1, LIMA1, LIMCH1, LIN7C, LIPA, LIPH, LMBR1, LMCD1, LMNB2, LMO4, LMO7, LMOD1, LNX1, LONP2, LONRF1, LOX, LOXL1, LOXL2, LPAR1, LPAR6, LPCAT2, LPGAT1, LPL, LPP, LRATD2, LRCH1, LRIF1, LRIG1, LRP11, LRP8, LRRC15, LRRC19, LRRC8C, LRRFIP1, LSP1, LTBP1, LTBP2, LTBP3, LTN1, LUM, LY6E, LYAR, LYPLA1, LYPLAL1, LYST, LZTFL1, MAB21L2, MACC1, MACF1, MAD2L1, MAF, MAFB, MAGEH1, MALL, MALT1, MAN1A2, MAN1C1, MANSC1, MAOA, MAP1B, MAP2K6, MAP3K20, MAP3K8, MAP4K3, MAP4K4, MAP7D2, MAP9, MAPK13, MAPKAP1, MAPKAPK2, MAPRE1, MARCKSL1, MARK3, MARVELD3, MATR3, MBNL1, MBNL2, MCAM, MCCC2, MCFD2, MCM2, MCM3, MCM6, MCM8, MCMBP, MCTP2, MCUB, MCUR1, MDFIC, MDM4, ME1, MED1, MED14, MEDAG, MEF2C, MEGF6, MEIS1, MEIS2, MEP1A, MEST, MET, MEX3D, MFAP4, MFAP5, MFSD2A, MGAT4A, MGLL, MGP, MGST1, MIB1, MICAL2, MICAL3, MICU2, MID1, MIMS1, MIMS2, MIS18BP1, MITF, MKKS, MKNK2, MLLT10, MLPH, MMP1, MMP11, MMP12, MMP14, MMP2, MMP28, MMP3, MMP7, MN1, MOB3B, MORF4L2, MOXD1, MRE11, MROH1, MRPL13, MRPL23, MRPS23, MRPS26, MRPS28, MRPS30, MRPS31, MRPS9, MRS2, MSLN, MSN, MSR1, MSRB3, MT1E, MT1F, MT1G, MT1M, MT1X, MTARC2, MTDH, MTFR1, MTG2, MTMR11, MTMR2, MTR, MTRF1, MTURN, MUC1, MUC12, MUC17, MUC2, MUC4, MUC5B, MX2, MXRA5, MYADM, MYC, MYEF2, MYH10, MYH11, MYL6B, MYL9, MYLK, MYO1A, MYO5A, MYO5C, MYO7B, MYOF, MYRF, MZT1, N4BP2L2, NAA15, NAA25, NAA50, NAB1, NABP1, NACC2, NAMPT, NANS, NAP1L1, NAPEPLD, NBN, NCAPD2, NCAPD3, NCAPG, NCAPG2, NCBP2, NCF2, NCF4, NCK1, NCKAP1L, NCOA2, NCOA5, NCOA7, NDFIP2, NDN, NDRG1, NDRG2, NDRG3, NDUFAF6, NEBL, NECTIN3, NEDD4L, NEK3, NEK4, NELFCD, NEO1, NEU1, NEURL1B, NEXN, NFAT5, NFE2L2, NFE2L3, NFIB, NFKBIA, NFKBIZ, NFYB, NHSL1, NIBAN1, NID1, NID2, NIFK, NIN, NINL, NIP7, NKAP, NKD2, NKX2-3, NLN, NOL4L, NOLC1, NONO, NOS2, NOSTRIN, NOX1, NPC1, NPC2, NPHP3, NPM3, NPR3, NPTX2, NR1D2, NR2F2, NR3C1, NR3C2, NRARP, NRAS, NRBP2, NREP, NRP1, NRP2, NSMCE4A, NT5DC1, NTAQ1, NTM, NUAK1, NUBPL, NUCKS1, NUDT15, NUDT21, NUDT3, NUDT4, NUDT7, NUFIP1, NUP160, NUP210, NUP62, NUP62CL, NUP98, NXN, NXPE1, NXPE4, NXT1, OGT, OLFM4, OPA1, OSBPL3, OSBPL8, OSER1, OSGEPL1, OSMR, OSTM1, OTUD6B, OVOL2, OXR1, P4HA1, P4HB, PABPC1L, PADI2, PAICS, PAIP1, PAK2, PALD1, PALLD, PAM, PAN3, PAPPA, PAPSS2, PAQR8, PARD6B, PARM1, PARP14, PARP9, PARPBP, PARVA, PARVB, PATJ, PATL1, PAXIP1, PBLD, PBX1, PCBD1, PCDH18, PCDHB14, PCID2, PCK1, PCMTD2, PCNA, PCSK9, PCYOX1, PDCD2, PDCD6, PDE4D, PDE7A, PDGFA, PDGFC, PDGFRA, PDGFRB, PDK1, PDK3, PDLIM2, PDLIM3, PDLIM4, PDLIM5, PDP1, PDPN, PDS5B, PDZRN3, PELI2, PELO, PER1, PERP, PEX1, PEX3, PFKFB2, PFKFB3, PFN2, PGAP4, PGK1, PGM2, PGRMC1, PHACTR2, PHB1, PHF20, PHF20L1, PHKB, PHLDA1, PHLDB2, PHLPP1, PHOSPHO2, PHYH, PI15, PI3, PIAS3, PIBF1, PICALM, PIGK, PIGR, PIGW, PIGZ, PIK3AP1, PIK3C2A, PIK3CA, PIP5K1B, PITX2, PKIA, PKIB, PKP2, PLA1A, PLA2G10, PLA2G2A, PLAC8, PLAGL1, PLAGL2, PLAT, PLAU, PLAUR, PLCB1, PLCB4, PLCG2, PLEC, PLEKHA2, PLEKHA5, PLEKHA6, PLEKHB1, PLEKHB2, PLEKHF2, PLEKHG1, PLEKHH1, PLEKHO1, PLK2, PLLP, PLN, PLOD2, PLOD3, PLRG1, PLS1, PLS3, PLSCR1, PLTP, PM20D2, PMEPA1, PMP22, PNISR, PNKD, PNLIPRP2, PNPLA4, POFUT1, POGK, POLR1D, POLR1F, POMP, PON2, POSTN, POU2AF1, PPARA, PPAT, PPIF, PPIL1, PPL, PPM1H, PPP1R11, PPP1R12A, PPP1R14C, PPP1R14D, PPP1R18, PPP1R2, PPP1R3D, PPP1R9A, PRAP1, PRDM1, PRDX5, PRELID3B, PRELP, PREPL, PRICKLE1, PRKACB, PRKCI, PRKD3, PRMT3, PRNP, PROCR, PROM2, PROS1, PROSER1, PROX1, PRP4K, PRPF39, PRPF4, PRPS2, PRR15, PRRC2C, PRRG1, PRRX1, PRSS23, PRXL2A, PSAP, PSIP1, PSMD12, PSME3, PSMF1, PSMG1, PTAFR, PTBP3, PTGER4, PTGES, PTGR3, PTGS2, PTMS, PTN, PTP4A3, PTPN11, PTPN12, PTPRA, PTPRC, PTPRD, PTPRE, PTPRN2, PTPRO, PURB, PUS1, PUS7, PXYLP1, PYGL, QDPR, QKI, QPCT, QPRT, RAB11FIP2, RAB11FIP3, RAB22A, RAB23, RAB25, RAB27A, RAB27B, RAB31, RAB40B, RAB5IF, RAB8B, RABGAP1L, RAC2, RAD18, RAD21, RAI14, RAI2, RALA, RALGAPB, RALY, RAN, RANBP2, RANBP9, RAP1GAP, RAP2A, RAP2C, RAPGEFL1, RAPH1, RASA1, RASEF, RASGRF2, RASSF4, RASSF6, RASSF8, RAVER2, RB1, RBBP4, RBBP6, RBCK1, RBM22, RBM26, RBM39, RBM41, RBM47, RBMS1, RBMS3, RBMX, RBP1, RBPJ, RBPMS, RCAN1, RCBTB1, RCN3, RDH10, RDH11, RDX, RECQL, REG1A, REG1B, REG4, REPIN1, REPS2, RETNLB, RETREG1, RFC4, RFLNB, RFX7, RGCC, RGMA, RGS1, RGS16, RGS5, RHBDL2, RHEB, RHOA, RHOJ, RHOQ, RHPN2, RIDA, RIGI, RILPL2, RIMOC1, RIN2, RIOK3, RIT1, RMND5A, RNASE4, RNF114, RNF128, RNF144B, RNF146, RNF186, RNF19B, RNF43, RNF6, ROBO1, ROMO1, RPA1, RPA3, RPAP3, RPE, RPL31, RPL37, RPL39L, RPS21, RPS24, RPS27L, RPS6KA2, RPS6KA3, RPS6KC1, RRAGD, RRAS2, RRM1, RRM2, RRM2B, RSL1D1, RSPRY1, RTL8A, RTN1, RTN4, RUBCNL, RUNX1, RUNX2, RUNX3, S100A11, S100A2, S100A4, S100P, SAMD5, SAMHD1, SAP18, SAP30, SAR1A, SASH3, SATB2, SBF2, SBSPON, SCAMP1, SCD, SCD5, SCIN, SCML1, SCNN1A, SCNN1B, SCPEP1, SCRN1, SCRN3, SDC2, SDC3, SDCBP2, SDCCAG8, SDR16C5, SEC23B, SEC62, SEL1L, SELENBP1, SEMA3A, SEMA3C, SEMA5A, SEMA6A, SEMA6D, SEPTIN9, SERBP1, SERINC1, SERINC2, SERINC3, SERP2, SERPINB1, SERPINB5, SERPINB9, SERPINE1, SERPINE2, SERPINF1, SERPING1, SESN1, SETBP1, SETD6, SFN, SFPQ, SFR1, SFRP1, SFRP2, SFRP4, SFXN4, SGCB, SGK1, SGO2, SH2B3, SH3BGRL, SH3BP4, SH3BP5, SIGLEC1, SIGMAR1, SIK3, SIM2, SINHCAF, SKA2, SKAP2, SLA, SLAMF8, SLBP, SLC11A1, SLC16A1, SLC16A14, SLC16A9, SLC17A4, SLC17A9, SLC19A2, SLC1A4, SLC22A15, SLC22A3, SLC22A5, SLC25A13, SLC25A36, SLC25A43, SLC25A46, SLC26A2, SLC26A3, SLC2A1, SLC2A3, SLC30A1, SLC30A5, SLC35A3, SLC35B3, SLC35D3, SLC38A1, SLC39A10, SLC39A6, SLC43A3, SLC5A3, SLC5A6, SLC66A3, SLC6A14, SLC6A6, SLC6A8, SLC7A1, SLC7A11, SLC7A6, SLCO2B1, SLCO3A1, SLCO4A1, SLF2, SLFN11, SLIRP, SLIT2, SLIT3, SMAD4, SMAD5, SMAD7, SMAP2, SMARCA1, SMARCA2, SMC1A, SMC3, SMC4, SMG1, SMOC2, SMYD2, SMYD3, SNAI2, SNRPA1, SNRPB, SNRPF, SNTB1, SNTB2, SNX10, SNX5, SOAT1, SOCS3, SOCS5, SOD2, SORBS1, SORL1, SOX4, SOX9, SP100, SPAG1, SPAG16, SPARC, SPATA13, SPATA2, SPATA20, SPIN1, SPIN4, SPINK4, SPINT1, SPOCK1, SPOP, SPP1, SPSB1, SPTBN1, SQLE, SQOR, SQSTM1, SRD5A1, SRD5A3, SRGAP2, SRGN, SRPK1, SRPK2, SRPX, SRPX2, SRRM2, SRSF1, SRSF11, SRSF3, SSBP2, SSPN, SSR3, SSX2IP, ST13, ST3GAL1, ST6GAL1, ST6GALNAC1, ST7, STAG2, STAT1, STAT3, STC1, STC2, STEAP1, STEAP3, STK17A, STK24, STK35, STK4, STMN3, STRN3, STS, STT3A, STT3B, STX16, STX2, STXBP1, STXBP6, STYK1, SUB1, SUCLA2, SULF1, SULF2, SULT1A1, SULT1B1, SULT1C2, SUPT20H, SUPT7L, SVIL, SWAP70, SYBU, SYK, SYNCRIP, SYNJ2, SYNM, SYNPO2, SYT13, SYTL2, TACC1, TAF1D, TAF9B, TAFA5, TAGLN, TAGLN2, TANC2, TAOK1, TAP1, TAP2, TASOR, TBC1D4, TBC1D9, TBL1X, TBX3, TC2N, TCEA3, TCEAL4, TCEAL9, TCERG1, TCF4, TCFL5, TCIM, TCP1, TEAD2, TENT2, TENT5C, TESC, TFAM, TFAP2A, TFB2M, TFDP1, TFF3, TFRC, TGFB3, TGFBI, TGFBR1, TGFBR2, TGM2, TGOLN2, TGS1, THBD, THBS1, THBS2, THBS4, THEM6, THEMIS2, TIA1, TIGD1, TIMP1, TIMP2, TIMP3, TIPE1, TJP3, TLCD3A, TLCD4, TLE1, TLN1, TM4SF1, TM6SF1, TM9SF2, TMC4, TMC8, TMCC1, TMED2, TMED4, TMEM106B, TMEM106C, TMEM119, TMEM123, TMEM14B, TMEM176A, TMEM176B, TMEM200A, TMEM230, TMEM267, TMEM37, TMEM41B, TMEM43, TMEM45A, TMEM47, TMEM54, TMEM63A, TMEM64, TMEM68, TMEM97, TMF1, TMPO, TMPRSS2, TMT1A, TMTC1, TMTC4, TMX4, TNC, TNFAIP3, TNFAIP6, TNFRSF11A, TNFSF13B, TNIK, TNNC2, TNS1, TOGARAM1, TOMM34, TOMM70, TOP1, TOP2A, TOPORS, TOX3, TP53I3, TP53INP1, TP53RK, TPD52, TPD52L1, TPM1, TPM4, TPP1, TPP2, TPX2, TRAF5, TRAM1, TRAPPC11, TRAPPC2, TRIB2, TRIB3, TRIM2, TRIM22, TRIM24, TRIM31, TRIM36, TRIM4, TRIP13, TRIP6, TRMT6, TRNT1, TRPM6, TSC22D1, TSC22D3, TSHZ2, TSHZ3, TSLIG3B, TSN, TSPAN1, TSPAN13, TSPAN2, TSPAN5, TSPAN6, TSPAN8, TSPYL4, TTC14, TTC3, TUBB6, TUBE1, TUBG1, TUBGCP4, TUFT1, TWF1, TWIST1, TWSG1, TXLNG, TXN, TYMS, UBA6, UBE2C, UBE2E2, UBE2G1, UBE2Q2, UBE2Z, UBE3A, UBR5, UBXN4, UCHL3, UCHL5, UEVLD, UFL1, UFM1, UGCG, UGGT2, UNC13B, UNC5B, UPF3A, UPF3B, UPP1, UQCC1, URI1, USP1, USP32, USP6NL, USPL1, UTP25, UTP4, UTRN, VAMP3, VANGL2, VAV3, VCAM1, VCAN, VEGFA, VEZT, VIL1, VILL, VIM, VIPR1, VPS13B, VPS37A, VSIG2, VSNL1, VWA8, WARS2, WASF1, WBP4, WDR19, WDR36, WDR4, WDR43, WDR47, WDR72, WDR77, WDR90, WEE1, WFS1, WIPF1, WNK2, WNK4, WNT5A, WSB1, WT1, WWC3, WWP1, WWTR1, XAF1, XIAP, XK, XPNPEP2, XPO7, YAE1, YAP1, YBX1, YIPF5, YKT6, YME1L1, YTHDC2, YTHDF1, YWHAB, YWHAE, ZBED4, ZBTB10, ZBTB20, ZBTB38, ZBTB44, ZC3H12C, ZC3H13, ZC3HAV1L, ZCCHC10, ZCCHC24, ZCCHC7, ZDHHC2, ZDHHC23, ZDHHC9, ZEB1, ZEB2, ZFAND1, ZFP36, ZFP36L1, ZFPM2, ZFR, ZG16B, ZIC2, ZKSCAN1, ZMAT1, ZMAT3, ZMYM2, ZNF117, ZNF185, ZNF195, ZNF260, ZNF267, ZNF275, ZNF318, ZNF423, ZNF503, ZNF518B, ZNF521, ZNF532, ZNF559, ZNF614, ZNF639, ZNF644, ZNF697, ZNF75A, ZNF83, ZNF862, ZNRF3, ZSCAN18, ZYG11B, ZZEF1
